Paper: PMC8159951
Source: Rummagene, which extracts columns of genes from supplementary tables. Genes are given as human symbols even where the study used another organism, and not in the table's order.

Column: 41598_2021_Article_90693.nxml--Mutated_gene
Caption: likely pathogenic variants were described in multiple SCD victims; p.Arg66Gln in ANKRD1 (n = **3**)  Summary of likely pathogenic variants among sudden cardiac death victims with presumed acquired cardiac diseaseABCC9ACTN2ANKRD1CAV3DESDSG2LMNAMYH6MYH7PKP2TCAP
Genes (11): ABCC9, ACTN2, ANKRD1, CAV3, DES, DSG2, LMNA, MYH6, MYH7, PKP2, TCAP

Column: 41598_2021_90693_MOESM1_ESM.docx-0-Mutated_gene
Caption: predominantly missense by type but one was predicted to have effect on canonical splicing (c.**1**)  Supplementary Information
Genes (23): ACTN2, ANKRD1, CASQ2, CSRP3, CTF1, DES, DSC2, DSG2, DSP, DTNA, LAMA4, LDB3, LMNA, MYH6, MYH7, MYLK2, NEXN, PKP2, RBM20, RYR2, SGCD, TTN, VCL

Column: 41598_2021_90693_MOESM1_ESM.docx-1-Mutated_gene
Caption: predominantly missense by type but one was predicted to have effect on canonical splicing (c.**1**)  Supplementary Information
Genes (12): CSRP3, DES, DSP, DTNA, FHL2, LAMA4, LDB3, MYBPC3, MYH6, NEXN, RBM20, RYR2
